Paper: PMC11416904
Source: Rummagene, which extracts columns of genes from supplementary tables. Genes are given as human symbols even where the study used another organism, and not in the table's order.

Column: CNR2-7-e2161.nxml-TABLE_2-SOCS_family
Genes (8): SOCS2, SOCS7, SOCS4, SOCS1, SOCS5, SOCS6, SOCS3, CISH
